Source: Rummagene, which extracts columns of genes from supplementary tables. Genes are given as human symbols even where the study used another organism, and not in the table's order.

Genes (65): ACBD3, ACOT7, ADAT3, AHNAK2, AKT1, ASPSCR1, CBLN4, CCDC6, CRIP2, CRYBB3, DAB1, DCTPP1, DLG3, DLG4, EXOSC5, FKBP15, FRS2, FSIP1, GAPDH, GIMAP4, GLRX5, GPKOW, GTF2I, HAO1, HECW2, IRF2BP1, KCTD14, KHDC4, KHSRP, LASP1, LIMCH1, MAB21L1, MAGI1, MAPK1, MAPK1IP1L, NFYC, NMD3, OVOL2, PHYHIPL, PICALM, PLCXD3, POGZ, PPA1, PPIA, PPIE, PRRC2B, QKI, SATB1, SF3B4, SORBS1, SORBS3, SPIN1, SPRR3, SRRT, SRXN1, SSBP3, TLK1, TRIM24, TRIM28, UBXN1, UNG, WWP2, YJU2, ZFAND2B, ZFYVE19
Column: pntd.0011727.s004.docx-0-Name
Caption: Seventy candidate proteins were positived as rCsNOSIP-binding proteins by HuProt microarray and bioinformatics analysis (**S1 Table**)  Potencial proteins interaction with CsNOSIP.(DOCX)  Click here for additional data file

Paper: PMC10664913
